Gene lists read by software from the paper's tables and supplementary files (Rummagene). Names were converted to human gene symbols, whatever the organism studied; row order is not kept.

Genes (1609): ADNP, ADNP2, AEBP1, AEBP2, AHCTF1, AHDC1, AHR, AHRR, AIRE, AKAP8, AKAP8L, AKNA, ALX1, ALX3, ALX4, ANHX, ANKZF1, AR, ARGFX, ARHGAP35, ARID2, ARID3A, ARID3B, ARID3C, ARID5A, ARID5B, ARNT, ARNT2, ARX, ASCL1, ASCL2, ASCL3, ASCL4, ASCL5, ASH1L, ATF1, ATF2, ATF3, ATF4, ATF5, ATF6, ATF6B, ATF7, ATMIN, ATOH1, ATOH7, ATOH8, BACH1, BACH2, BARHL1, BARHL2, BARX1, BARX2, BATF, BATF2, BATF3, BAZ2A, BAZ2B, BBX, BCL11A, BCL11B, BCL6, BCL6B, BHLHA15, BHLHA9, BHLHE22, BHLHE23, BHLHE40, BHLHE41, BMAL1, BMAL2, BNC1, BNC2, BPTF, BRF2, BSX, CAMTA1, CAMTA2, CARF, CASZ1, CBLL2, CBX2, CC2D1A, CCDC17, CDC5L, CDX1, CDX2, CDX4, CEBPA, CEBPB, CEBPD, CEBPE, CEBPG, CEBPZ, CENPA, CENPB, CENPS, CENPT, CENPX, CGGBP1, CHAMP1, CHCHD3, CIC, CLOCK, CPEB1, CPXCR1, CREB1, CREB3, CREB3L1, CREB3L2, CREB3L3, CREB3L4, CREB5, CREBL2, CREBZF, CREM, CRX, CSRNP1, CSRNP2, CSRNP3, CTCF, CTCFL, CUX1, CUX2, CXXC1, CXXC4, CXXC5, DACH1, DACH2, DBP, DBX1, DBX2, DDIT3, DEAF1, DLX1, DLX2, DLX3, DLX4, DLX5, DLX6, DMBX1, DMRT1, DMRT2, DMRT3, DMRTA1, DMRTA2, DMRTB1, DMRTC2, DMTF1, DNMT1, DNTTIP1, DOT1L, DPF1, DPF3, DPRX, DR1, DRAP1, DRGX, DUX4, DUXA, DZIP1, E2F1, E2F2, E2F3, E2F4, E2F5, E2F6, E2F7, E2F8, E4F1, EBF1, EBF2, EBF3, EBF4, EEA1, EGR1, EGR2, EGR3, EGR4, EHF, ELF1, ELF2, ELF3, ELF4, ELF5, ELK1, ELK3, ELK4, EMX1, EMX2, EN1, EN2, EOMES, EPAS1, ERF, ERG, ESR1, ESR2, ESRRA, ESRRB, ESRRG, ESX1, ETS1, ETS2, ETV1, ETV2, ETV3, ETV3L, ETV4, ETV5, ETV6, ETV7, EVX1, EVX2, FAM170A, FBXL19, FERD3L, FEV, FEZF1, FEZF2, FIGLA, FIZ1, FLI1, FLYWCH1, FOS, FOSB, FOSL1, FOSL2, FOXA1, FOXA2, FOXA3, FOXB1, FOXB2, FOXC1, FOXC2, FOXD1, FOXD2, FOXD3, FOXD4, FOXD4L1, FOXD4L3, FOXD4L4, FOXD4L5, FOXD4L6, FOXE1, FOXE3, FOXF1, FOXF2, FOXG1, FOXH1, FOXI1, FOXI2, FOXI3, FOXJ1, FOXJ2, FOXJ3, FOXK1, FOXK2, FOXL1, FOXL2, FOXM1, FOXN1, FOXN2, FOXN3, FOXN4, FOXO1, FOXO3, FOXO4, FOXO6, FOXP1, FOXP2, FOXP3, FOXP4, FOXQ1, FOXR1, FOXR2, FOXS1, GABPA, GATA1, GATA2, GATA3, GATA4, GATA5, GATA6, GATAD2A, GATAD2B, GBX1, GBX2, GCM1, GCM2, GFI1, GFI1B, GLI1, GLI2, GLI3, GLI4, GLIS1, GLIS2, GLIS3, GLMP, GLYR1, GMEB1, GMEB2, GPBP1, GPBP1L1, GRHL1, GRHL2, GRHL3, GSC, GSC2, GSX1, GSX2, GTF2B, GTF2I, GTF2IRD1, GTF2IRD2, GTF2IRD2B, GTF3A, GZF1, HAND1, HAND2, HBP1, HDX, HELT, HES1, HES2, HES3, HES4, HES5, HES6, HES7, HESX1, HEY1, HEY2, HEYL, HHEX, HIC1, HIC2, HIF1A, HIF3A, HINFP, HIVEP1, HIVEP2, HIVEP3, HLF, HLX, HMBOX1, HMG20A, HMG20B, HMGA1, HMGA2, HMGN3, HMX1, HMX2, HMX3, HNF1A, HNF1B, HNF4A, HNF4G, HOMEZ, HOXA1, HOXA10, HOXA11, HOXA13, HOXA2, HOXA3, HOXA4, HOXA5, HOXA6, HOXA7, HOXA9, HOXB1, HOXB13, HOXB2, HOXB3, HOXB4, HOXB5, HOXB6, HOXB7, HOXB8, HOXB9, HOXC10, HOXC11, HOXC12, HOXC13, HOXC4, HOXC5, HOXC6, HOXC8, HOXC9, HOXD1, HOXD10, HOXD11, HOXD12, HOXD13, HOXD3, HOXD4, HOXD8, HOXD9, HSF1, HSF2, HSF4, HSF5, HSFX1, HSFX2, HSFY1, HSFY2, IKZF1, IKZF2, IKZF3, IKZF4, IKZF5, INSM1, INSM2, IRF1, IRF2, IRF3, IRF4, IRF5, IRF6, IRF7, IRF8, IRF9, IRX1, IRX2, IRX3, IRX4, IRX5, IRX6, ISL1, ISL2, ISX, JAZF1, JDP2, JRK, JRKL, JUN, JUNB, JUND, KAT7, KCMF1, KCNIP3, KDM2A, KDM2B, KDM5B, KIN, KLF1, KLF10, KLF11, KLF12, KLF13, KLF14, KLF15, KLF16, KLF17, KLF2, KLF3, KLF4, KLF5, KLF6, KLF7, KLF8, KLF9, KMT2A, KMT2B, L3MBTL1, L3MBTL3, L3MBTL4, LBX1, LBX2, LCOR, LCORL, LEF1, LEUTX, LHX1, LHX2, LHX3, LHX4, LHX5, LHX6, LHX8, LHX9, LIN28A, LIN28B, LIN54, LMX1A, LMX1B, LTF, LYL1, MAF, MAFA, MAFB, MAFF, MAFG, MAFK, MAX, MAZ, MBD1, MBD2, MBD3, MBD4, MBD6, MBNL2, MECOM, MECP2, MEF2A, MEF2B, MEF2C, MEF2D, MEIS1, MEIS2, MEIS3, MEOX1, MEOX2, MESP1, MESP2, MGA, MITF, MIXL1, MKX, MLX, MLXIP, MLXIPL, MNT, MNX1, MSANTD1, MSANTD3, MSANTD4, MSC, MSGN1, MSX1, MSX2, MTERF1, MTERF2, MTERF3, MTERF4, MTF1, MTF2, MXD1, MXD3, MXD4, MXI1, MYB, MYBL1, MYBL2, MYC, MYCL, MYCN, MYF5, MYF6, MYNN, MYOD1, MYOG, MYPOP, MYRF, MYRFL, MYSM1, MYT1, MYT1L, MZF1, NACC2, NAIF1, NANOG, NANOGNB, NANOGP8, NCOA1, NCOA2, NCOA3, NEUROD1, NEUROD2, NEUROD4, NEUROD6, NEUROG1, NEUROG2, NEUROG3, NFAT5, NFATC1, NFATC2, NFATC3, NFATC4, NFE2, NFE2L1, NFE2L2, NFE2L3, NFIA, NFIB, NFIC, NFIL3, NFIX, NFKB1, NFKB2, NFX1, NFXL1, NFYA, NFYB, NFYC, NHLH1, NHLH2, NKRF, NME2, NOBOX, NOTO, NPAS1, NPAS2, NPAS3, NPAS4, NR0B1, NR1D1, NR1D2, NR1H2, NR1H3, NR1H4, NR1I2, NR1I3, NR2C1, NR2C2, NR2E1, NR2E3, NR2F1, NR2F2, NR2F6, NR3C1, NR3C2, NR4A1, NR4A2, NR4A3, NR5A1, NR5A2, NR6A1, NRF1, NRL, OLIG1, OLIG2, OLIG3, ONECUT1, ONECUT2, ONECUT3, OSR1, OSR2, OTP, OTX1, OTX2, OVOL1, OVOL2, OVOL3, PA2G4, PATZ1, PAX1, PAX2, PAX3, PAX4, PAX5, PAX6, PAX7, PAX8, PAX9, PBX1, PBX2, PBX3, PBX4, PCGF2, PCGF6, PDX1, PEG3, PGR, PHF1, PHF20, PHF21A, PHOX2A, PHOX2B, PIN1, PITX1, PITX2, PITX3, PKNOX1, PKNOX2, PLAG1, PLAGL1, PLAGL2, PLSCR1, POGK, POU1F1, POU2AF1, POU2F1, POU2F2, POU2F3, POU3F1, POU3F2, POU3F3, POU3F4, POU4F1, POU4F2, POU4F3, POU5F1, POU5F1B, POU5F2, POU6F1, POU6F2, PPARA, PPARD, PPARG, PRDM1, PRDM10, PRDM12, PRDM13, PRDM14, PRDM15, PRDM16, PRDM2, PRDM4, PRDM5, PRDM6, PRDM8, PRDM9, PREB, PRMT3, PROP1, PROX1, PROX2, PRR12, PRRX1, PRRX2, PTF1A, PURA, PURB, PURG, RAG1, RARA, RARB, RARG, RAX, RAX2, RBAK, RBCK1, RBPJ, RBPJL, RBSN, REL, RELA, RELB, REPIN1, REST, REXO4, RFX1, RFX2, RFX3, RFX4, RFX5, RFX6, RFX7, RFX8, RHOXF1, RHOXF2, RHOXF2B, RLF, RORA, RORB, RORC, RREB1, RUNX1, RUNX2, RUNX3, RXRA, RXRB, RXRG, SAFB, SAFB2, SALL1, SALL2, SALL3, SALL4, SATB1, SATB2, SCAND3, SCMH1, SCML4, SCRT1, SCRT2, SCX, SEBOX, SETBP1, SETDB1, SETDB2, SGSM2, SHOX, SHOX2, SIM1, SIM2, SIX1, SIX2, SIX3, SIX4, SIX5, SIX6, SKI, SKIL, SKOR1, SKOR2, SLC2A4RG, SMAD1, SMAD3, SMAD4, SMAD5, SMAD9, SMYD3, SNAI1, SNAI2, SNAI3, SNAPC2, SNAPC4, SNAPC5, SOHLH1, SOHLH2, SON, SOX1, SOX10, SOX11, SOX12, SOX13, SOX14, SOX15, SOX17, SOX18, SOX2, SOX21, SOX3, SOX30, SOX4, SOX5, SOX6, SOX7, SOX8, SOX9, SP1, SP100, SP110, SP140, SP140L, SP2, SP3, SP4, SP5, SP6, SP7, SP8, SP9, SPDEF, SPEN, SPI1, SPIB, SPIC, SPZ1, SRCAP, SREBF1, SREBF2, SRF, SRY, ST18, STAT1, STAT2, STAT3, STAT4, STAT5A, STAT5B, STAT6, TAL1, TAL2, TBP, TBPL1, TBPL2, TBR1, TBX1, TBX10, TBX15, TBX18, TBX19, TBX2, TBX20, TBX21, TBX22, TBX3, TBX4, TBX5, TBX6, TBXT, TCF12, TCF15, TCF20, TCF21, TCF23, TCF24, TCF3, TCF4, TCF7, TCF7L1, TCF7L2, TCFL5, TEAD1, TEAD2, TEAD3, TEAD4, TEF, TERB1, TERF1, TERF2, TET1, TET2, TET3, TFAP2A, TFAP2B, TFAP2C, TFAP2D, TFAP2E, TFAP4, TFCP2, TFCP2L1, TFDP1, TFDP2, TFDP3, TFE3, TFEB, TFEC, TGIF1, TGIF2, TGIF2LX, TGIF2LY, THAP1, THAP10, THAP11, THAP12, THAP2, THAP3, THAP4, THAP5, THAP6, THAP7, THAP8, THAP9, THRA, THRB, THYN1, TIGD1, TIGD2, TIGD3, TIGD4, TIGD5, TIGD6, TIGD7, TLX1, TLX2, TLX3, TMF1, TOPORS, TP53, TP63, TP73, TPRX1, TRAFD1, TRERF1, TRPS1, TSC22D1, TSHZ1, TSHZ2, TSHZ3, TTF1, TWIST1, TWIST2, UBP1, UNCX, USF1, USF2, USF3, VAX1, VAX2, VDR, VENTX, VEZF1, VSX1, VSX2, WIZ, WT1, XBP1, XPA, YBX1, YBX2, YBX3, YY1, YY2, ZBED1, ZBED11, ZBED2, ZBED3, ZBED4, ZBED5, ZBED6, ZBTB1, ZBTB10, ZBTB11, ZBTB12, ZBTB14, ZBTB16, ZBTB17, ZBTB18, ZBTB2, ZBTB20, ZBTB21, ZBTB22, ZBTB24, ZBTB25, ZBTB26, ZBTB3, ZBTB32, ZBTB33, ZBTB34, ZBTB35, ZBTB37, ZBTB38, ZBTB39, ZBTB4, ZBTB40, ZBTB41, ZBTB42, ZBTB43, ZBTB44, ZBTB45, ZBTB46, ZBTB47, ZBTB48, ZBTB49, ZBTB5, ZBTB6, ZBTB7A, ZBTB7B, ZBTB7C, ZBTB8A, ZBTB8B, ZBTB9, ZC3H8, ZEB1, ZEB2, ZFAT, ZFHX2, ZFHX3, ZFHX4, ZFP1, ZFP14, ZFP2, ZFP28, ZFP3, ZFP30, ZFP37, ZFP41, ZFP42, ZFP57, ZFP62, ZFP64, ZFP69, ZFP69B, ZFP82, ZFP90, ZFP91, ZFP92, ZFPM1, ZFPM2, ZFX, ZFY, ZGLP1, ZGPAT, ZHX1, ZHX2, ZHX3, ZIC1, ZIC2, ZIC3, ZIC4, ZIC5, ZIK1, ZIM2, ZIM3, ZKSCAN1, ZKSCAN2, ZKSCAN3, ZKSCAN4, ZKSCAN5, ZKSCAN7, ZKSCAN8, ZMAT1, ZMAT4, ZNF10, ZNF100, ZNF101, ZNF107, ZNF112, ZNF114, ZNF117, ZNF12, ZNF121, ZNF124, ZNF132, ZNF133, ZNF134, ZNF135, ZNF136, ZNF138, ZNF14, ZNF140, ZNF141, ZNF142, ZNF143, ZNF146, ZNF148, ZNF154, ZNF155, ZNF157, ZNF16, ZNF160, ZNF165, ZNF169, ZNF17, ZNF174, ZNF175, ZNF177, ZNF18, ZNF180, ZNF181, ZNF182, ZNF184, ZNF189, ZNF19, ZNF195, ZNF197, ZNF2, ZNF20, ZNF200, ZNF202, ZNF205, ZNF207, ZNF208, ZNF211, ZNF212, ZNF213, ZNF214, ZNF215, ZNF217, ZNF219, ZNF22, ZNF221, ZNF222, ZNF223, ZNF224, ZNF225, ZNF226, ZNF227, ZNF229, ZNF23, ZNF230, ZNF232, ZNF233, ZNF234, ZNF235, ZNF236, ZNF239, ZNF24, ZNF248, ZNF25, ZNF250, ZNF251, ZNF253, ZNF254, ZNF256, ZNF257, ZNF26, ZNF260, ZNF263, ZNF264, ZNF266, ZNF267, ZNF268, ZNF273, ZNF274, ZNF275, ZNF276, ZNF277, ZNF28, ZNF280A, ZNF280B, ZNF280C, ZNF280D, ZNF281, ZNF282, ZNF283, ZNF284, ZNF285, ZNF286A, ZNF287, ZNF292, ZNF296, ZNF3, ZNF30, ZNF300, ZNF302, ZNF304, ZNF311, ZNF316, ZNF317, ZNF318, ZNF319, ZNF32, ZNF320, ZNF322, ZNF324, ZNF324B, ZNF326, ZNF329, ZNF331, ZNF333, ZNF334, ZNF335, ZNF337, ZNF33A, ZNF33B, ZNF34, ZNF341, ZNF343, ZNF345, ZNF346, ZNF347, ZNF35, ZNF350, ZNF354A, ZNF354B, ZNF354C, ZNF358, ZNF362, ZNF365, ZNF366, ZNF367, ZNF37A, ZNF382, ZNF383, ZNF384, ZNF385A, ZNF385B, ZNF385C, ZNF385D, ZNF391, ZNF394, ZNF395, ZNF396, ZNF397, ZNF398, ZNF404, ZNF407, ZNF408, ZNF41, ZNF410, ZNF414, ZNF415, ZNF416, ZNF417, ZNF418, ZNF419, ZNF420, ZNF423, ZNF425, ZNF426, ZNF428, ZNF429, ZNF43, ZNF430, ZNF431, ZNF432, ZNF433, ZNF436, ZNF438, ZNF439, ZNF44, ZNF440, ZNF441, ZNF442, ZNF443, ZNF444, ZNF445, ZNF446, ZNF449, ZNF45, ZNF451, ZNF454, ZNF460, ZNF461, ZNF462, ZNF467, ZNF468, ZNF469, ZNF470, ZNF471, ZNF473, ZNF474, ZNF479, ZNF48, ZNF480, ZNF483, ZNF484, ZNF485, ZNF486, ZNF487, ZNF488, ZNF490, ZNF491, ZNF492, ZNF493, ZNF496, ZNF497, ZNF500, ZNF501, ZNF502, ZNF503, ZNF506, ZNF507, ZNF510, ZNF511, ZNF512, ZNF512B, ZNF513, ZNF514, ZNF516, ZNF517, ZNF518A, ZNF518B, ZNF519, ZNF521, ZNF524, ZNF525, ZNF526, ZNF527, ZNF528, ZNF529, ZNF530, ZNF532, ZNF534, ZNF536, ZNF540, ZNF541, ZNF543, ZNF544, ZNF546, ZNF547, ZNF548, ZNF549, ZNF550, ZNF551, ZNF552, ZNF554, ZNF555, ZNF556, ZNF557, ZNF558, ZNF559, ZNF560, ZNF561, ZNF562, ZNF563, ZNF564, ZNF565, ZNF566, ZNF567, ZNF568, ZNF569, ZNF57, ZNF570, ZNF571, ZNF572, ZNF573, ZNF574, ZNF575, ZNF576, ZNF577, ZNF578, ZNF579, ZNF580, ZNF581, ZNF582, ZNF583, ZNF584, ZNF585A, ZNF585B, ZNF586, ZNF587, ZNF587B, ZNF589, ZNF592, ZNF594, ZNF595, ZNF596, ZNF597, ZNF598, ZNF599, ZNF600, ZNF605, ZNF606, ZNF607, ZNF608, ZNF609, ZNF610, ZNF611, ZNF613, ZNF614, ZNF615, ZNF616, ZNF618, ZNF619, ZNF620, ZNF621, ZNF623, ZNF624, ZNF625, ZNF626, ZNF627, ZNF628, ZNF629, ZNF630, ZNF639, ZNF641, ZNF644, ZNF646, ZNF648, ZNF649, ZNF652, ZNF653, ZNF654, ZNF655, ZNF658, ZNF66, ZNF660, ZNF662, ZNF664, ZNF665, ZNF667, ZNF668, ZNF669, ZNF670, ZNF671, ZNF672, ZNF674, ZNF675, ZNF676, ZNF677, ZNF678, ZNF679, ZNF680, ZNF681, ZNF682, ZNF683, ZNF684, ZNF687, ZNF688, ZNF689, ZNF69, ZNF691, ZNF692, ZNF695, ZNF696, ZNF697, ZNF699, ZNF7, ZNF70, ZNF700, ZNF701, ZNF703, ZNF704, ZNF705A, ZNF705B, ZNF705D, ZNF705G, ZNF706, ZNF707, ZNF708, ZNF709, ZNF71, ZNF710, ZNF711, ZNF713, ZNF714, ZNF716, ZNF717, ZNF718, ZNF721, ZNF724, ZNF726, ZNF727, ZNF728, ZNF729, ZNF730, ZNF732, ZNF735, ZNF736, ZNF737, ZNF74, ZNF740, ZNF746, ZNF747, ZNF749, ZNF750, ZNF75A, ZNF75D, ZNF76, ZNF761, ZNF763, ZNF764, ZNF765, ZNF766, ZNF768, ZNF77, ZNF770, ZNF771, ZNF772, ZNF773, ZNF774, ZNF775, ZNF776, ZNF777, ZNF778, ZNF780A, ZNF780B, ZNF782, ZNF783, ZNF784, ZNF785, ZNF786, ZNF787, ZNF789, ZNF79, ZNF790, ZNF791, ZNF792, ZNF793, ZNF799, ZNF8, ZNF80, ZNF800, ZNF804A, ZNF804B, ZNF805, ZNF808, ZNF81, ZNF813, ZNF814, ZNF816, ZNF821, ZNF823, ZNF827, ZNF829, ZNF83, ZNF830, ZNF831, ZNF835, ZNF836, ZNF837, ZNF84, ZNF841, ZNF843, ZNF844, ZNF845, ZNF846, ZNF85, ZNF850, ZNF852, ZNF853, ZNF860, ZNF865, ZNF875, ZNF878, ZNF879, ZNF880, ZNF883, ZNF888, ZNF891, ZNF90, ZNF91, ZNF92, ZNF93, ZNF98, ZNF99, ZSCAN1, ZSCAN10, ZSCAN12, ZSCAN16, ZSCAN18, ZSCAN2, ZSCAN20, ZSCAN21, ZSCAN22, ZSCAN23, ZSCAN25, ZSCAN26, ZSCAN29, ZSCAN30, ZSCAN31, ZSCAN32, ZSCAN4, ZSCAN5A, ZSCAN5B, ZSCAN5C, ZSCAN9, ZUP1, ZXDA, ZXDB, ZXDC, ZZZ3
Column: Table1.XLSX-TFs-TF
Caption: Click here for additional data file

Paper: PMC9871391
